Paper: PMC12548212
Gene lists read by software from the paper's tables and supplementary files (Rummagene). Names were converted to human gene symbols, whatever the organism studied; row order is not kept.

Column: 12920_2025_Article_2223.nxml-Table_2-Gene
Genes (17): ATF6B CEBPE DDR1 DUSP6 FXYD1 GOLGA3 HLA-B HLA-E HTR2A LDLRAD4 NFAM1 PEX10 SLC16A3 STAB1 TRIM39 VARS1 WBP1L
